Paper: PMC3835939
Gene lists read by software from the paper's tables and supplementary files (Rummagene). Names were converted to human gene symbols, whatever the organism studied; row order is not kept.

Column: mp201395a.nxml--Gene_symbol_gene_name
Genes (40): SCARF1, EIF2AK2, SPTBN1, MBNL2, ATP13A2, LIPA, ABCA1, IL1B, RECK, SMARCA1, SAT1, DHRS9, MARCKS, TNFSF10, HTRA1, SLC36A1, RHEB, LHFPL6, FOXN3, RBM47, PIK3R5, ZC3HAV1, STAT1, LEPR, APOL2, UBA6, EPHX1, DNAI7, DBP, DISC1, OR2J3, SAMD9L, RICTOR, ATP6V0E1, PGLS, GBP1, PTEN, GCOM1, MAP3K3, CD24
